Source: Rummagene, which extracts columns of genes from supplementary tables. Genes are given as human symbols even where the study used another organism, and not in the table's order.

Genes (33): NLRP7 CFH NLRP3 IL1RAPL1 NLRP4 NLRP5 DOCK2 CSMD1 CFHR4 CD1A B2M MBL2 NLRP8 C6 CFHR5 LTBP2 NLRP13 MASP1 CSMD3 IL18RAP BTK NLRP10 NLRP14 SERPINB4 TLR4 COLEC11 FCN2 CSMD2 NLRP12 CD1B C7 IL7R ITGAX
Column: fgene-13-921447.nxml--Function
Caption: (SR ≥ 1.65) and 26 in mKRAS with 16 genes common between the subtypes (**Table 2**)  Over-mutated genes in WT (top) and mKRAS (bottom) cohorts. SR ≤ -1.65Immune Modulating ProteinsAntigen ProcessingCD1BB2MInnate Immune Receptor SignalingNLRP3NLRP14NLRP5NLRP10NLRP7NLRP13NLRP12NLRP4NLRP8Interferon SignalingDOCK2Cytokine SignalingIL7RIL18RAPIL1RAPL1Apoptosis/necrosis/PyroptosisComplementCSMD1C7ITGAXCSMD2CFHCFHR5C6FunctionCD1ATLR4BTKLTBP2SERPINB4CSMD3MBL2FCN2MASP1COLEC11CFHR4

Paper: PMC9451599
